Gene lists read by software from the paper's tables and supplementary files (Rummagene). Names were converted to human gene symbols, whatever the organism studied; row order is not kept.

Genes (5): CUL1 EIF2AK2 STAT1 TBP PTEN
Column: Table1.XLSX-Sheet1-Table_S1_The_primers_used_in_PCR
Caption: Click here for additional data file

Paper: PMC9999471
